Paper: PMC5589880
Source: Rummagene, which extracts columns of genes from supplementary tables. Genes are given as human symbols even where the study used another organism, and not in the table's order.

Column: 41537_2017_27_MOESM5_ESM.docx-0-Reference_gene
Caption: Table 4. In total, we retained 38 genes to assay transcriptional expression (Supplementary Table **5**)  Supplementary Table 5
Genes (5): CRYL1, DDX47, GAPDH, MBD4, SV2A

Column: 41537_2017_27_MOESM5_ESM.docx-0-Detector
Caption: Table 4. In total, we retained 38 genes to assay transcriptional expression (Supplementary Table **5**)  Supplementary Table 5
Genes (36): ABI1, ADGRG1, CEBPD, CRYL1, CX3CR1, CXCR3, DDX47, DR1, ELK1, EOMES, FTO, FYN, G3BP2, GAPDH, GYG1, HLA-C, IFITM3, IL1B, IL2RB, MAPK6, MBD4, MT1X, MT2A, MTMR6, NFKBIA, PPT1, PRF1, RAB6A, S100A10, S100A8, SLC6A4, SRGN, SV2A, TCF4, TCN1, UBE2D2

Column: 41537_2017_27_MOESM4_ESM.docx-0-Symbol
Caption: RAB6A, S100A8, UBE2D2, 8 genes dysregulated in blood (CXCR3, EOMES, FTO, GYG1, IL2RB, PRF1, TCF**4**)  Supplementary Table 4
Genes (38): ABL1, ADGRE1, ADGRG1, CEBPD, CRYL1, CX3CR1, CXCR3, DDX47, DR1, ELK1, EOMES, FTO, FYN, G3BP2, GAPDH, GYG1, HLA-A, HLA-C, IFITM3, IL1B, IL2RB, MAPK6, MBD4, MT1X, MT2A, MTMR6, NFKBIA, PPT1, PRF1, RAB6A, S100A10, S100A8, SLC6A4, SRGN, SV2A, TCF4, TCN1, UBE2D2
